Paper: PMC2551653
Source: Rummagene, which extracts columns of genes from supplementary tables. Genes are given as human symbols even where the study used another organism, and not in the table's order.

Column: 2050.nxml--Biomarker
Caption: >100 g/day. All mediating biomarkers were significantly correlated with alcohol consumption in expected directions (**Table 2**)  Spearman correlations between alcohol consumption and mediating biomarkersCRPVCAM-1ICAM-1E-selectinIL-6TNF-R2InsulinAdiponectin
Genes (5): CRP, ICAM1, IL6, SELE, TNFRSF1B
